Gene lists read by software from the paper's tables and supplementary files (Rummagene). Names were converted to human gene symbols, whatever the organism studied; row order is not kept.

Genes (49): ACE, ACE2, AGT, AGTR1, AGTR2, APLN, APLNR, BDKRB1, BDKRB2, CD44, CPN1, CYP24A1, CYP3A4, F12, HAS1, HAS2, HAS3, HYAL1, HYAL2, HYAL3, HYAL4, IL2, KLK1, KLK10, KLK11, KLK12, KLK13, KLK14, KLK15, KLK2, KLK3, KLK4, KLK5, KLK6, KLK7, KLK8, KLK9, KLKB1, KNG1, MAPK1, MAS1, MME, NFKB1, NOS1, NOS2, REN, SERPING1, TMSB4X, VDR
Column: elife-59177-supp2.xlsx-TPM-Gene
Caption: generated for all 160,063 transcripts for the nine COVID-19 samples and the 40 controls (**Supplementary file 2**)  Sample PCA, TPM and Differential Gene Expression Values for genes in this paper

Paper: PMC7410499
